Paper: PMC6474311
Gene lists read by software from the paper's tables and supplementary files (Rummagene). Names were converted to human gene symbols, whatever the organism studied; row order is not kept.

Column: fmicb-10-00748.nxml--Farm
Caption: integrons were concentrated in strains with high levels of resistance to trimethoprim and/or sulfisoxazole (**Table 6**)  Identification, integron structure, location of sul and dfr genes and plasmid content among sulfonamide- and/or trimethoprim-resistant strainsF1F2C1C2C3C4C5
Genes (5): F2, C2, C5, C3, C4A
